Gene lists read by software from the paper's tables and supplementary files (Rummagene). Names were converted to human gene symbols, whatever the organism studied; row order is not kept.

Genes (469): ZKSCAN4 MAD1L1 ZSCAN9 PIP4P2 SLC35F6 HS6ST3 FREM1 RSRC1 GPN3 ABHD1 ZNF322 ZDHHC5 ERCC8 NDST2 HMGN4 SLC17A4 METTL15 CALB1 LRFN2 KRI1 NCAM1 NYAP2 POFUT2 EHBP1 MRPL43 CDH13 DEFB134 DCDC1 CPSF4 TWNK CUEDC2 KDM4B CHDH CPQ KLC1 FAM13A FNDC5 TTC12 SHTN1 CD40 SPAST H2BC4 SLC6A9 SRRM3 SLC39A13 NLRC4 SNRNP40 ATXN1L LIN7C MET MAGOH YIPF4 STAT2 ATP5MF PDE1C NHSL3 CD47 PCDH7 BNC1 ARPC5L DENND5B LMTK2 EP300 AP1G1 RHBDL3 BLK SLC20A2 IGF1 SOX5 ABT1 RASA2 CCDC17 TDRKH ZNF513 TRAF3 TM9SF4 SNTG1 TCF20 CREB3L1 CDH18 NCOA5 SIPA1L2 NRXN3 GABRB1 GOLGA1 PLAU TSNARE1 NALF1 SCAI LRRC4C DSCAM UGGT2 ADD1 ZIC1 C9orf57 ZNRF3 SNX29 DBN1 CAMKMT RPGRIP1L NRXN1 TNRC6A C3orf38 FANCE SSBP4 PCDH17 PDE2A ABHD17C NECAB1 ENO4 SLC45A4 KIF2A CHADL GBF1 ST3GAL3 SND1 POM121L2 CENPA ZBTB16 ELOVL7 POU1F1 ZSCAN23 CNOT4 ESRRA GATAD2B CELF2 ZW10 C1orf87 NFAT5 CTNND1 CNTNAP4 FPGT-TNNI3K LAMA2 SLC39A5 FAM167A USP3 FBXL17 ESRRG FOXP2 EMB CHST10 ATP2A2 LMO3 ASIC2 ACTN2 ZNF236 NPM1 FSBP GRIA1 CNTNAP5 MSI2 NSD3 SPATS2L DUSP6 AGBL5 NPAS3 STYXL1 HTR3B QKI IPO11 STK32C HOXB3 PARPBP DYNLL1 DCC C6orf15 ARFGAP2 TENM2 CALB2 EVI2B PTCD1 ANKK1 LSR LRP1B NFXL1 NQO1 GTF2H1 PPP2CB ARID2 NOB1 CSTPP1 RBM45 PHLPP2 EIF2S2 PSMC3 ELAVL2 SLC17A3 STK39 PINX1 ZSCAN31 ATP5MF-PTCD1 KRTCAP3 USP28 GAPVD1 H4C3 TNNI3K MAPRE3 ADGRL3 KIAA1328 GPBP1L1 GALNT7 CCSER1 C8orf74 LSAMP SLC12A5 S100PBP ZKSCAN8 GPATCH3 ZBTB46 RAB19 DEFB136 AS3MT TCF4 HIVEP2 IFT172 ASTN2 HPCA H3C12 PRSS55 CYP7B1 SCAF11 RESF1 FAM120AOS ERICH3 NCKAP5 ELAVL4 AKT3 IL23A NAT8 SALL1 YARS1 SPI1 MTMR9 BIRC6 GTF3C2 FUT2 CTNNA3 CLIC1 MACROD1 ARTN PAN2 TPRKB CSDE1 ARPP21 DAB1 DENND1B PLEKHA5 KHK PDZRN4 WDR38 MARVELD3 ASCC3 HSD17B12 RP1L1 EIF2B4 SLC17A1 PIK3R3 ZNF23 TEFM ARFRP1 SPATA16 GRM5 ATG13 FAM124B PLCH1 SCN2A ZNF821 ARHGAP15 UBAP2L ERI1 SLC4A8 FAM168A CYP3A5 TBPL2 ZNF165 CACNA1D CTNNA2 ZNF644 FAM135B ZKSCAN3 CAMTA1 ATAD5 LRRC3B ANKRD52 ACSL5 IKZF2 MARCHF1 NTM TBC1D5 TMEM214 HPS5 WWP2 NT5C2 MED19 BAG4 PLCB3 CPNE4 SLC30A6 FGFR1 MDGA1 TNKS FSD2 ZBED8L ZIC4 NEGR1 SZT2 SOX7 DTD1 GCKR OMG SLC25A37 UTRN SDK1 EFL1 ZSCAN12 PHF2 ADGRB2 IP6K2 BTN2A1 TMEM17 ROBO2 SYNGAP1 MAP3K20 SEMA4G ASNS SERINC2 TANK THSD7B DNAJC24 GRIA4 IST1 COA8 L3MBTL2 HFE LUZP2 GRIK1 ARHGAP1 FAF1 SELENOH ZSWIM6 RPS6KA4 MAPKAP1 RNF114 STARD3 DENND4B JMJD1C CHST6 XRCC3 ZNF184 LRPPRC PTCHD4 TMEM245 ZSCAN16 RAD54B BAG5 CADM2 ASXL1 PDE4B H1-1 HTR1F PPP1R13B SERPING1 TAFA5 ZNF536 MSRA EFNA5 SORCS3 ZNF19 PBX3 ZNF654 LRRC41 MARK3 GCN1 FRAT1 WASHC3 TMPRSS5 SLC44A2 SMIM19 ADAP2 TMEM170B ISYNA1 GGACT NDUFAF2 NDFIP2 EVI2A BTN1A1 LONRF2 RBFOX1 CNNM2 CGGBP1 SEMA6D SH2B1 PCDH15 DGKZ BANK1 NKAPL SRPK2 XPO7 XKR6 CYP17A1 PRR7 DAZL BORCS7 PDE11A PSMD11 ELL BTN3A2 H2AC6 MAGI2 SGCD DPYSL5 PTPN1 H2BC15 AXIN1 TAC1 FTO FDFT1 NAALADL2 LMX1A FAM120A ARHGAP19 EMILIN1 RUNX1T1 NRAP RALY NF1 ZNF407 EMCN PLCL2 BRINP1 INPP4B DRD2 RAB11FIP4 HAMP H1-6 TTLL11 CGREF1 EXOC4 ANKRD13A P2RY6 RABEPK ZFHX4 USF2 BTN2A2 DUSP11 GATA4 ZKSCAN5 DDHD2 ALMS1 BPTF AMBRA1 RASIP1 BDNF MAST2 ZDHHC6 MTCH2 CELF1 CSRNP3 UQCRH CS ARID4A ERMARD TEAD1 CCDC88B PPTC7 TMX2 BTN3A3 NRBP1 PPP6C
Column: media-2.xlsx-ST10-Supplementary_Table_10_Genes_identified_by_MAGMA_as_being_significantly_associated_with_the_externalizing_spectrum

Genes (471): IST1 MSRA ERMARD TNKS USP3 FTO GRM5 ANKK1 CSDE1 ANKRD52 SLC45A4 RPS6KA4 ZSCAN9 SLC44A2 SND1 H4C1 PDE4B MAD1L1 C1orf87 TMEM214 ALMS1 PLEKHA5 ESRRG GALNT7 PAN2 C9orf57 FRAT1 DYNLL1 ELAVL2 ZDHHC6 USP28 USF2 SRPK2 IL23A ATP2A2 RALY DUSP6 ABT1 RAD54B RP1L1 FAM120A BLK YARS1 DENND1B ZNF821 TAC1 CCDC17 ZKSCAN4 TANK PDZRN4 ARPC5L S100PBP MAGI2 GTF3C2 SLC39A13 FAM13A PARPBP NOB1 CNOT4 RAB19 ADD1 BAG4 CD40 ZSCAN31 PLCH1 NPM1 L3MBTL2 ATG13 PLCL2 ST3GAL3 TSNARE1 PRR7 CPNE4 ADGRL3 PPTC7 SLC20A2 PTCHD4 ATAD5 GABRB1 CELF1 CHDH ESRRA RASIP1 ENO4 GTF2H1 ZNF184 H2AC4 RPGRIP1L CELF2 ZBED8L ASCC3 ZNF654 BDNF CSRNP3 HS6ST3 SLC39A5 EVI2B PDE1C FBXL17 GPN3 SIPA1L2 BTN2A2 NALF1 SPATS2L RNF114 ERI1 NDFIP2 DTD1 CD47 SLC25A37 ZNF536 BTN3A2 MAPKAP1 HIVEP2 PSMC3 FNDC5 XKR6 TEAD1 H3C12 TNRC6A EMB AKT3 SYNGAP1 LAMA2 MARK3 ARFRP1 MAGOH SRRM3 ATP5MF FANCE KIAA1328 DRD2 DENND5B ERICH3 NLRC4 STK39 NFXL1 UQCRH INPP4B QKI CTNNA3 CS SOX5 BPTF GRIA1 NAALADL2 SEMA4G EIF2S2 NFAT5 RASA2 NKAPL TBPL2 SORCS3 TRAF3 CTNND1 LUZP2 CADM2 AXIN1 MARVELD3 MAP3K20 ZNF644 DNAJC24 ABHD17C HPCA MRPL43 H3C2 ZNF23 RUNX1T1 GATAD2B NEGR1 SERPING1 ADGRB2 CENPA LRRC4C PCDH15 H1-1 PPP1R13B NECAB1 H4C3 ZNF513 CDH13 ARHGAP19 CGGBP1 PTPN1 KRI1 BRINP1 FAM124B ATXN1L FOXP2 RAB11FIP4 ELL ZNF165 CPSF4 H2AC6 GRIA4 C8orf74 PTCD1 MTCH2 COA8 FAM135B ZKSCAN8 CTNNA2 CALB1 NRAP ISYNA1 NYAP2 EIF2B4 TMEM17 LRRC41 LRFN2 SCAF11 EMCN ARPP21 TM9SF4 FAF1 EP300 POM121L2 MDGA1 LMO3 DEFB136 SLC17A1 SERINC2 PDE2A ARID2 IP6K2 FPGT-TNNI3K KHK AGBL5 RABEPK NDUFAF2 UTRN ELOVL7 TDRKH IPO11 GPATCH3 C3orf38 BAG5 GOLGA1 PDE11A BIRC6 STAT2 EMILIN1 FGFR1 DENND4B BNC1 CCDC88B TEFM SNTG1 SLC12A5 SSBP4 HTR1F KDM4B CAMTA1 TCF4 ZKSCAN5 LIN7C STYXL1 TCF20 NSD3 TENM2 ASIC2 MED19 GGACT MAST2 GCKR CNNM2 ZSCAN16 ZBTB16 CHST6 AMBRA1 ZNF19 ARTN CHST10 NCOA5 NRXN3 SELENOH CNTNAP5 ZFHX4 SLC4A8 LMX1A METTL15 RASL10B MACROD1 FAM167A BANK1 TNNI3K SLC35F6 TBC1D5 CALB2 MAPRE3 PIK3R3 CYP7B1 DCDC1 CNTNAP4 CREB3L1 ZNF236 NDST2 POFUT2 ZIC1 ASTN2 PPP6C ERCC8 FSD2 IGF1 MSI2 WASHC3 XRCC3 FSBP CPQ DEFB134 MET DDHD2 STK32C RSRC1 LRPPRC HTR3B ZSCAN23 STARD3 ANKRD13A ASXL1 C6orf15 DAZL ZBTB46 SNRNP40 TMEM170B ROBO2 SPAST HAMP GPBP1L1 PRSS55 EHBP1 SNX29 ZIC4 NRXN1 SPI1 HOXB3 THSD7B JMJD1C UGGT2 CYP17A1 CYP3A5 NAT8 NTM BTN3A3 ZSCAN12 SOX7 DCC SH2B1 ACSL5 CLIC1 FREM1 CHADL CAMKMT FDFT1 RBFOX1 SLC17A4 NCAM1 HPS5 ZKSCAN3 NPAS3 RHBDL3 XPO7 SDK1 ELAVL4 MTMR9 NRBP1 ATP5MF-PTCD1 ARID4A GBF1 BTN1A1 NF1 PRAG1 KIF2A PHLPP2 H1-6 PINX1 GAPVD1 PCDH17 ZDHHC5 DBN1 BORCS7 GCN1 AS3MT TMEM245 ZNF322 HMGN4 FAM120AOS AGBL1 PLCB3 UBAP2L NT5C2 DUSP11 ARHGAP15 ARHGAP1 HSD17B12 LSR TTLL11 H2BC15 SCAI RBM45 P2RY6 SEMA6D SGCD CDH18 TMPRSS5 GATA4 PCDH7 KRTCAP3 SPATA16 IKZF2 LRP1B WWP2 NCKAP5 ARFGAP2 SALL1 ZSWIM6 LONRF2 CACNA1D YIPF4 SLC17A3 POU1F1 SHTN1 EFNA5 ABHD1 HFE TPRKB KLC1 SLC6A9 SLC30A6 PIP4P2 CUEDC2 PBX3 AP1G1 CGREF1 PSMD11 WDR38 ZNRF3 EXOC4 TAFA5 DSCAM SMIM19 SCN2A CSTPP1 NHSL3 OMG PLAU GRIK1 BTN2A1 LMTK2 ZW10 IFT172 ADAP2 NQO1 TTC12 RESF1 DGKZ LRRC3B TMX2 ACTN2 ZNF407 DAB1 LSAMP CCSER1 FAM168A FUT2 DPYSL5 PPP2CB EVI2A SZT2 ASNS PHF2
Column: media-2.xlsx-ST10-Unnamed_9

Genes (141): PRKAR2A EDDM13 RANGAP1 SOX5 DEFB136 KCTD10 MYO1H MMAB MTMR9 ERBB4 ELAVL4 ARHGEF38 CNTN5 NYAP2 GATA4 SDK1 PINX1 SLC12A5 FNBP4 STX1B MVK PLXNB1 GRM5 VRK2 VPS41 PHF20L1 SOX7 WDR12 CCDC51 ACO2 INTS12 DAB1 HSD3B7 BLK ZHX3 PPP1R3B USP19 DRD2 RETREG2 GRM8 QRICH1 RCN1 SIM1 SORCS3 PLCL2 SAMD5 FBXW12 NCAM1 STX4 NSF ATF6B FADS1 IP6K2 EYS LSAMP GPR37 TMEM216 RBFOX1 FADS2 CRHR1 DCC GLCE MFHAS1 RASGRP1 LAMA2 ZNF646 DEFB134 CTSB RERE PAX6 HACE1 ERI1 SP4 QARS1 TCF4 SETD1A ESRRG ARPP21 PTCH1 SEMA6D P4HTM MARK3 THADA CCDC71 PCDH9 FBXL17 SLC43A3 FBXL19 SYT13 GAS7 PFKFB4 TMEM258 POT1 POR PCLO RPUSD2 ZC3H7B ZFHX4 SAXO4 WDR6 SLC25A20 CLDN23 NCOA5 PROX2 MSRA FBXL5 GLIS3 PACSIN3 CALB2 ME1 GLYR1 CPSF7 SOX6 NBAS HBEGF ACVR2A ELAVL2 FEN1 SBNO1 CC2D2A DALRD3 WNT3 ARIH2 MBD5 AGO2 TEF PFDN1 UBE3B MYRF DLST ASCC3 C8orf74 RP1L1 TAL1 CCDC68 FAM167A SMCR8 PLEKHM1 LRPPRC XKR6 FDFT1
Column: media-2.xlsx-ST12-Supplementary_Table_12_Genes_identified_by_MAGMA_as_being_significantly_associated_with_the_internalizing_spectrum

Genes (139): ARIH2 POT1 DALRD3 GAS7 ELAVL2 NYAP2 SMCR8 HBEGF STX4 CC2D2A ME1 MARK3 SOX7 GRM5 SLC43A3 LAMA2 MFHAS1 NCOA5 PHF20L1 FBXL17 NBAS ASCC3 SBNO1 DEFB136 TAL1 MVK SAXO4 FADS1 PTCH1 FBXL19 EYS PAX6 MMAB SEMA6D AGO2 THADA DLST PLEKHM1 TMEM216 SYT13 BLK CLDN23 VRK2 MYRF CCDC68 GLCE PCDH9 FNBP4 ZNF646 XKR6 ERI1 RANGAP1 CRHR1 ACVR2A CCDC51 RBFOX1 ZHX3 USP19 RPUSD2 ESRRG ARPP21 P4HTM WDR12 NCAM1 DCC DEFB134 SOX6 PINX1 CNTN5 MSRA WDR6 SETD1A ARHGEF38 MTMR9 HACE1 RASGRP1 ZFHX4 FAM167A RERE PRKAR2A PACSIN3 FADS2 STX1B TCF4 WNT3 SORCS3 GLIS3 C8orf74 NSF DRD2 PLCL2 TMEM258 SLC25A20 SDK1 UBE3B ZC3H7B INTS12 GATA4 FDFT1 FEN1 ACO2 GRM8 CALB2 RP1L1 ERBB4 MBD5 FBXW12 LSAMP IP6K2 SP4 QRICH1 TEF DAB1 ELAVL4 PROX2 SLC12A5 FBXL5 PFDN1 POR PPP1R3B ATF6B PCLO GPR37 MYO1H HSD3B7 KCTD10 GLYR1 SOX5 LRPPRC SAMD5 RETREG2 PFKFB4 VPS41 PLXNB1 SIM1 CTSB CCDC71 CPSF7 RCN1
Column: media-2.xlsx-ST12-Unnamed_9

Genes (308): TTC29 DRD2 MYO15A BTN3A2 LRP1B FBXO16 TAL1 GAS7 DCC CELF1 CYSTM1 CHST10 SUDS3 FOXP2 PLEKHM1 ELAVL2 ANO10 ME1 KIF2A CGGBP1 ZNF19 KCNB1 WDR12 RSRC1 NDFIP2 H2BC4 DGCR8 TCF4 ZNF654 IP6K2 ASCC3 NOL4 NPM1 H1-6 ZNF423 GLIS3 LAMA2 MAD1L1 RNF123 LRFN5 GALNT16 MARK3 GLCE TMEM216 FNBP4 MFHAS1 ZNF395 ZKSCAN4 HFE RBM5 PRKCA CCDC51 RBFOX1 ASAP1 CDH13 TOMM5 PHF2 STYXL1 TANK EYS SP4 HIVEP2 QRICH1 CCDC71 ASXL3 SLC17A1 SORCS3 TRPS1 MAPRE3 PRKAR2A ACVR1B ATF6B IHO1 NUP160 MAML3 FAM120A SIM1 MACROD1 PTCH1 DPYSL5 KCTD10 PLCB3 LRPPRC MST1R MFAP3 GLYR1 PCDH9 RASGRP1 USP19 FAM135B PFDN1 ADGRL3 TMX2 ERI3 SLC15A5 ZDHHC5 MVK ZSCAN16 S100PBP SHOX2 NRXN1 EHBP1 SLC30A6 LMF1 AGBL2 SLC12A5 FGFR1 SNRK WDR38 RABEPK MAGI2 SHTN1 TNRC6A ESRRG DIMT1 ZNF165 IP6K1 ZBTB37 SCAI RCN1 EFNA5 XKR6 TTC12 LONRF2 VPS41 MSANTD4 RPUSD2 CNTNAP5 PDE4B GALNT2 EMCN H2AC6 H3C12 ELAVL4 JMJD1C TEFM HACE1 AGO2 IPO11 LSAMP FAM120AOS SEMA6D ANKK1 SLC7A11 H4C3 FBXW12 AREL1 SMCR8 SSC4D USP3 MYRF SMYD2 SAMD5 BIRC6 KLF7 GRM8 CNTN5 MDFIC PHF20L1 SERPING1 FLRT1 NCOA5 GRM5 H2BC15 NBAS UBXN2A SPI1 ASTN2 RABGAP1L TENM2 ATRIP MED19 FADS1 SLC25A20 SYT14 TBC1D21 TNXB SPAST RERE ZNF23 FADS2 TREX1 AKT3 MARVELD3 NSD3 PROX2 PCDH17 SLC17A3 TMEM200A CLIC1 MMAB PAX6 CALB2 VRK2 C3orf38 RBM6 MST1 ZNF407 ADAM12 RAB27B NLRC4 HYAL3 FBXL5 TOP3A SPMIP7 KLHDC8B SLC25A37 BTN2A1 HYAL2 PARD3B HS6ST3 TUSC2 LIN28B HTR1B ZSCAN31 HYAL1 TRAIP NECAB1 UBN1 PSMC3 ARHGEF38 SAMD3 COA8 NSF ZKSCAN8 TMEM106B CDK2AP1 HTR3B DLST ZFHX4 ERBB4 PLXNB1 DAB1 NYAP2 ARIH2 NPAS3 SLC43A3 SELENOH LETM2 CCDC106 CELF2 MYO1H PFKFB4 ICA1L MAP3K20 CAMKV CRHR1 FRMD3 CALB1 CLP1 GALNTL6 ENO4 CD40 ITPR3 MON1A BAG5 KLC1 PLCL2 NRXN3 DECR1 ZNF184 POR EXOC4 KHK ATAD5 MAGOH TMA7 SOX5 HMGN4 MTCH2 SLC39A13 OPCML CMTR2 YLPM1 FNDC5 MSRA UBE3B TAOK3 C6orf15 TMEM258 PTK2 NCAM1 ZFYVE1 AP1G1 SDK1 FEN1 CZIB CC2D2A WNT3 GPR37 USP28 GOLGA1 HBEGF TFAP2B DENND1B SOX6 TET2 PPP6C PCLO PIP4P2 PHLPP2 QARS1 CTNND1 MYBPC3 ROBO2 P4HTM FBXL17 AMT
Column: media-2.xlsx-ST13-Supplementary_Table_13_Genes_identified_by_MAGMA_as_being_significantly_associated_with_the_second-order_externalizing_and_internalizing_spectrum

Genes (307): AMT SERPING1 KCNB1 TBC1D21 ZNF19 ATAD5 ZDHHC5 CCDC51 CMTR2 ANO10 OPCML CHST10 PARD3B NDFIP2 RABGAP1L IPO11 IHO1 FOXP2 SP4 SDK1 DPYSL5 PLXNB1 COA8 FAM120AOS MYO15A MAGOH GLYR1 MYO1H CLP1 TOP3A WNT3 ZNF395 FAM120A WDR38 ERI3 POR RABEPK KLHDC8B GRM8 HYAL3 SAMD3 P4HTM SLC25A20 S100PBP DIMT1 FADS2 JMJD1C CC2D2A PLCL2 TNXB NRXN1 LETM2 ARIH2 RNF123 PTK2 TMEM106B MED19 PIP4P2 RCN1 ADGRL3 HYAL2 FAM135B FBXW12 ZNF184 MTCH2 ASAP1 TOMM5 FEN1 RAB27B PCDH9 CLIC1 NECAB1 MARVELD3 MSRA PFKFB4 TCF4 MSANTD4 RPUSD2 CNTNAP5 NRXN3 TAOK3 CELF1 VRK2 RBFOX1 TENM2 VPS41 KLF7 ITPR3 TEFM PTCH1 SYT14 PROX2 ENO4 SIM1 ASXL3 ACVR1B SHTN1 SPAST EFNA5 PDE4B SLC15A5 IP6K1 TFAP2B CDK2AP1 TMEM200A CTNND1 ZKSCAN4 ASTN2 SMYD2 ROBO2 FLRT1 TTC29 PHLPP2 ESRRG SLC39A13 RASGRP1 BIRC6 KCTD10 EHBP1 TAL1 NYAP2 GAS7 SLC43A3 FRMD3 MAD1L1 MON1A ANKK1 DGCR8 GRM5 PLEKHM1 TREX1 TTC12 RBM6 KLC1 ZNF654 CGGBP1 USP3 FNBP4 FBXL5 LRPPRC CELF2 HFE NSF ARHGEF38 H1-6 FGFR1 GLCE EMCN MAML3 NPM1 MYBPC3 GPR37 GALNTL6 SELENOH PPP6C TMX2 ELAVL2 SSC4D AP1G1 EYS IP6K2 PHF2 ZFYVE1 DAB1 SOX5 CRHR1 SHOX2 H2BC15 STYXL1 SLC25A37 ZNF165 PRKCA EXOC4 NPAS3 PLCB3 ZSCAN16 TRPS1 FBXO16 SPMIP7 PRKAR2A BAG5 QRICH1 GLIS3 HIVEP2 HS6ST3 USP28 ZFHX4 AKT3 MARK3 LRP1B MMAB MYRF KIF2A XKR6 RSRC1 PCLO ZKSCAN8 AGBL2 CCDC71 NUP160 CAMKV TMEM258 HACE1 SLC7A11 CALB2 SEMA6D FADS1 TMA7 HMGN4 TNRC6A ZNF23 ATRIP TMEM216 PFDN1 YLPM1 LAMA2 MFAP3 ASCC3 ZSCAN31 ME1 SCAI DECR1 SLC17A1 NBAS CALB1 ZNF423 PSMC3 TET2 HYAL1 ZNF407 PAX6 MACROD1 MDFIC SPI1 SNRK PCDH17 UBE3B TUSC2 SOX6 CDH13 SAMD5 DCC MAPRE3 USP19 H3C12 DENND1B AGBL1 GALNT2 SMCR8 DLST LRFN5 MAP3K20 MST1R CD40 CZIB ERBB4 FBXL17 AREL1 SUDS3 FNDC5 H4C3 CYSTM1 ATF6B MST1 GALNT16 ZBTB37 SLC30A6 MVK NOL4 WDR12 CCDC106 C3orf38 SORCS3 LONRF2 NCAM1 CNTN5 PHF20L1 NCOA5 UBN1 MFHAS1 LIN28B AGO2 KHK C6orf15 DRD2 H2AC6 SLC17A3 LMF1 TANK MAGI2 NSD3 SLC12A5 HTR1B BTN2A1 ELAVL4 TRAIP NLRC4 ICA1L HBEGF UBXN2A ADAM12 GOLGA1 LSAMP RBM5 HTR3B BTN3A2 RERE
Column: media-2.xlsx-ST13-Unnamed_9

Genes (256): NUP54 ABHD16B ODAD1 DNAJC5 LRRC56 COA8 MON1B IFT122 NICN1 AP3B2 SUOX FTCDNL1 KLC3 RAB7A CHST10 FAM86B2 COL16A1 ACAD9 TXNL1 TMEM150C PFKFB4 TMEM120B GTF2H1 KAT7 SPTLC2 KLHL29 LNX2 LRP8 SMPDL3B BHLHA15 ANXA9 PACSIN3 CPNE3 ZFP1 MTIF3 KCNK3 C4B TRIM47 DALRD3 FAAH LRCOL1 NME6 SIRT6 NTN5 BORCS7 AKR1B1 ARHGAP33 ZNF703 ARL2 SCN11A GALNT7 ZNF184 CACNG3 ADAM15 CHAF1A BLOC1S1 NCAPG MAMSTR L3MBTL2 CS MTMR9 SMIM19 PLPP5 ARPC5L P4HTM PPP2R5C MSRA BRF2 ABHD17C CPEB1 TMEM17 ACOT8 TAC1 AKAP12 FUT2 LRRC25 RIPK2 WDPCP MTCH2 RPS26 TDRD9 ZSCAN31 RRP7A MADD NCKIPSD UGGT1 TRAF3 GET4 BIRC7 SCN3A CNTNAP4 DCDC2B ACP2 SCAP SLC35H1 GAPVD1 LRGUK OLFML2A TNFRSF1B FABP3 MARVELD3 NEIL2 ANKRD26 NPIPA1 TNKS PSMC3 HYI MC1R HLA-DPB1 BTN3A3 TRIM73 VAC14 RASSF1 QRICH1 IQSEC1 PDE4A RHBDL3 PTP4A2 ZNF391 SNX17 RAB27B DNAJC5G KRTCAP3 CSTPP1 NF1 KHK C5orf34 MISO1 AGBL2 ZKSCAN8 RAVER1 PHOX2A CPSF4 POFUT4 RBL2 LCE5A LDB1 HTR3B TERF2 PGD CTSB PRSS16 FKBP1B TRIP4 MRPL43 RPL7L1 H4C3 C4A NT5C2 ZSCAN9 FRRS1L ZKSCAN5 RHOT1 SLC39A13 TEFM H1-2 AHNAK2 OR2B8 IFRD2 IFI27L1 SLC35G5 INSYN1 CCDC171 CDKL2 ASPG ERI1 FAM167A PEX39 ZDHHC18 SH2B1 AP1B1 PGBD1 STON1 WDR6 PRAG1 ABCC11 AXIN1 CD40 HOMER2 OXCT2 PLK3 WDR12 ZFYVE21 NAT8 CASP7 RSRC1 SCAI LTAP1 ZKSCAN3 TMPRSS5 STAT2 COQ5 CZIB AMT GSN SLC12A5 CCDC88B BTN3A2 LAT PACC1 NME5 PGAP6 LONP1 ZDHHC6 PDE2A ZNF322 NDUFAF2 INPP5B ZSCAN23 DTX2 ZNF655 DXO FAM180B NIBAN2 NDUFS3 EPHA5 EIF5 DPYSL5 DDHD2 CCDC66 MOB3C TLE2 PAN2 PSMG4 RMND5A TPRKB HLA-DPA1 KDM4B GPX1 CATSPERZ NEGR1 RPGRIP1L TMEM245 TUFM BPTF H4C12 MTHFD2 SPATA31H1 KHDRBS1 NEUROD6 LPXN CADM2 C17orf75 EXOC6B BTN2A1 NOB1 DEFB134 AS3MT MSH3 RARRES1 AK2 GTF3A C1QTNF4 DBNDD1 NF2 TDRD7
Column: media-2.xlsx-ST14-Supplementary_Table_14_Significant_results_from_TWAS_of_externalizing_spectrum_across_13_brain_tissues

Genes (101): KIF5C QRICH1 SLC35G5 PRPF19 ARL17A TOP3A VKORC1 FTH1 IFRD2 ICA1L GMPPB MFHAS1 NCKIPSD ME1 LRRC37A2 GPX1 MYBPC3 MST1R SLC35H1 CD40 CTSB FAM167A AMT PSMC3 FAM86B2 TMEM216 ERI1 LRPPRC GDPD3 CHMP3 CELF4 MRM2 SHMT1 RNF123 PLEKHM1 BATF FMNL1 HSD3B7 FAM180B PCDHA10 ANKK1 ATG9A PFKFB4 GSTT2 CNPPD1 GNAZ ORC4 WDR6 DCC NME6 SAXO4 LY6G6C FADS3 XRCC3 NSF DALRD3 PJA2 IP6K2 NUP160 DEFB134 ZCCHC2 PHKG2 CKB SCAMP2 MSRA LRRC37A PRAG1 NUDT18 CCDC71 SLC15A3 NXF1 METAP1D ARIH2 MTCH2 NEIL2 GSTT2B BSN SPPL2C USP17L7 LRRC10B ARHGAP1 TMA7 SLC15A5 NR1H3 CSKMT TREX1 RBM6 STX1B ARL17B PRMT6 FADS1 KCTD10 TMEM219 WDR12 NAALAD2 POC1A MARK3 TPGS2 EFCAB13 KLC1 P4HTM
Column: media-2.xlsx-ST15-Supplementary_Table_15_Significant_results_from_TWAS_of_internalizing_spectrum_across_13_brain_tissues

Genes (180): LRPPRC GPX1 GLIPR1 AMT FADS1 KLHDC8B SCN3A CKB HSD3B7 PRMT6 TMEM216 TMPRSS5 NR1H3 ACP2 DTX2 LRP8 NKTR VAC14 DXO MRM2 MARK3 SLC39A13 HYAL3 SCAP PRDX5 SMIM19 ATAD2B ZMAT2 KLC1 MST1R GMPPB INKA1 ARPC5L DALRD3 P4HTM LMF1 TMA7 ME1 HP ADCY9 GNAI2 IHO1 TEFM USP4 INTS1 KHDRBS1 LRRC10B MSH3 CCDC88B NAALAD2 FMNL1 PSMC3 IP6K2 ELMOD2 FTH1 OLFML2A C4B ZCCHC2 RBM6 GNAZ ZKSCAN8 SPINK8 SCAI LY6G6C SEMA3F POC1A TMEM219 CZIB ZNF589 INPP5B ZNF703 HLA-DPB1 CACNA1C SLC12A5 ZSCAN9 BTN3A3 NUP160 MST1 WDR6 ZNF391 CACNG3 LRP4 NCKIPSD RIPK2 NPAS2 SPPL2C SLC35H1 ZKSCAN3 DPYSL5 ALKBH5 HTR3B RNF123 PRAG1 PRPF19 CCHCR1 PRSS16 CCDC32 MTCH2 NPM3 HACE1 NXF1 ATRIP TOP3A DCC METAP1D ZSCAN23 CELF4 TVP23B OR2B8 CUL3 ARL17B DARS2 FADS3 PGBD1 PPP1R14B MARVELD3 ZSCAN31 NPIPA1 NICN1 EFCAB13 CHMP3 WDR12 ARIH2 ZMYND10 KCTD10 ARL17A XRCC3 C4A LYRM9 TDRD9 NBN PTGR2 LPXN DDHD2 CD40 CSKMT MSANTD4 CRYZ ARHGAP1 SLC15A5 TRIM73 PCDHA10 H1-2 BATF PLPP5 ICA1L MMAB FAM180B C1QTNF4 MYO15A INSYN1 IER3 ANKK1 LNX2 ZNF184 CISH LRFN5 LRRC37A2 NSF LYRM4 QRICH1 WNT2B LRRC37A SLC43A1 SLC15A3 DLC1 CCDC71 SCAMP2 CHST10 PROCA1 BSN SVOPL IFRD2 TPGS2 PLEKHM1 DDAH2 TREX1 NDUFS3 NEGR1 NME6
Column: media-2.xlsx-ST16-Unnamed_1

Genes (151): NGB CMTR2 SFXN5 NAT8 ST3GAL6 NT5C1A ZNF804A ULK1 NFAT5 RGS17 ARHGAP19 FAM114A1 ERICH3 CGREF1 ZKSCAN3 ZSCAN16 DPYSL5 NCKIPSD CTSB BTN2A1 S100PBP COA8 STUM FAM135B C1QTNF4 CASP7 SCRG1 BTN3A3 USF2 BTN3A2 ANKRD13A AKTIP LIN7C IMMP1L RPGRIP1L TYW3 VIRMA AS3MT MARK3 ACAD11 SLC12A5 RIPK2 CCDC171 RCN1 CX3CR1 H1-4 INPP4B EVI2A COQ5 AGBL5 REEP3 WASHC3 C3orf38 H4C8 INA RAB7A PLGLB1 NOB1 PPP6C TRAF3 TMEM214 FAM153A LSM1 HSPA12A KLHL29 ZIC4 COL16A1 FAM167A AP1G1 DENND5B NDFIP2 EXOSC1 TMEM69 ISYNA1 ATP5MC1 GPBP1L1 HPS5 ZNF513 TMEM17 TASOR BORCS7 ARMC6 CS ACSL5 MTCH2 FSBP SRPRA IL23A DDHD2 KHK FBXO41 MFSD1 SLC4A8 USP38 LRRC2 ZDHHC21 PPP2CB IDNK ZNF654 FBXL15 RABEP2 PHLPP2 WNT5A ALMS1 KLC1 FAM193B REEP1 ZCCHC17 H1-2 ADCY2 PRSS51 CCDC88B SMIM19 HYI FABP3 PARPBP ARHGEF3 FIGN NRAS RUNX1T1 HPCA PINK1 METTL15 MARVELD3 NT5C2 TRAF3IP2 ACTN2 OLFML2A CSDE1 ATP2A1 LUZP2 SULT1A1 TMEM170B MAPRE3 ERCC8 FHIP1A BHLHA15 ELL GTF3C2 TXNL4B ARHGEF17 NKAPL MAP10 CSTPP1 ZSCAN26 FAM180B TM6SF1 TNKS LGALS3 OMD ZNF165
Column: media-2.xlsx-ST17-Supplementary_Table_17_Significant_results_from_TWAS_of_externalizing_spectrum_using_PsychENCODE_samples

Genes (152): FAM135B GPBP1L1 AP1G1 FAM180B ZDHHC21 LIN7C NKAPL PPP6C INPP4B ACSL5 TRAF3IP2 ULK1 CTSB ZNF513 NAT8 FBXO41 TNKS NRAS LRRC2 CSTPP1 FAM167A DPYSL5 SLC12A5 MAPRE3 AGBL5 H4C2 PINK1 KLC1 BTN3A3 NGB FHIP1A H1-4 REEP3 CCDC88B HPCA BORCS7 ZKSCAN3 WASHC3 COQ5 FAM114A1 ZNF165 LGALS3 PPP2CB BTN2A1 CSDE1 MFSD1 CCDC171 EXOSC1 AKTIP C3orf38 ATP2A1 STUM H4C8 ZCCHC17 RPGRIP1L KLHL29 OMD TMEM69 LUZP2 IMMP1L REEP1 TRAF3 ATP5MC1 ARHGEF3 SCRG1 GTF3C2 PLGLB1 FSBP ADCY2 MTCH2 ZNF804A ERICH3 INA C1QTNF4 PHLPP2 IDNK TMEM17 ARHGAP19 EVI2A FAM193B USF2 VIRMA ACTN2 ZIC4 TMEM214 DENND5B RUNX1T1 FBXL15 BHLHA15 ISYNA1 RGS17 FIGN MAP10 MARVELD3 ELL CASP7 ST3GAL6 FABP3 MARK3 RAB7A TMEM170B FAM153A NDFIP2 HYI RCN1 HPS5 CS TXNL4B WNT5A RIPK2 CGREF1 SMIM19 NT5C2 OLFML2A TM6SF1 NFAT5 PARPBP CMTR2 ALMS1 BTN3A2 LSM1 METTL15 CX3CR1 ZSCAN26 NT5C1A ZNF654 PRSS51 HSPA12A ERCC8 SRPRA ZSCAN16 NOB1 SULT1A1 NCKIPSD COA8 H1-2 TASOR KHK ARHGEF17 USP38 SFXN5 ACAD11 COL16A1 DDHD2 TYW3 IL23A ARMC6 RABEP2 ANKRD13A SLC4A8 AS3MT S100PBP
Column: media-2.xlsx-ST17-Unnamed_1

Genes (37): MAFB GNAZ GPR52 TREX1 P4HTM SLC4A9 STX4 ARL17B ORC4 MRM2 TMA7 PRSS51 MMAB DALRD3 WDR6 C1QTNF7 SDHAF2 NCKIPSD FAM167A B3GAT1 ZFP36L2 QRICH1 FADS1 ARL17A RNFT1 MEI1 GSDME NICN1 TMEM216 CSDC2 KCTD10 FEN1 ZNF804A WNT3 CTSB CD40 TMEM258
Column: media-2.xlsx-ST18-Supplementary_Table_18_Significant_results_from_TWAS_of_internalizing_spectrum_using_PsychENCODE_samples; media-2.xlsx-ST18-Unnamed_1

Genes (94): MTCH2 PCDHA2 ZNF654 C3orf38 TMA7 ZNF804A MFSD1 PHLPP2 PPP6C FEN1 FADS1 ME3 GSDMC S100PBP C1QTNF4 CMTR2 KCTD10 ORC4 NDFIP2 METTL15 MSANTD4 LMO3 RPS6KL1 FAM180B TYW3 GMPPB NICN1 ZNF165 ERICH3 TMEM214 SUDS3 MST1R C1QTNF7 BTN2A1 RNF123 DPYSL5 TG ZDHHC5 USP3 MMAB RIPK2 DDHD2 MARVELD3 ABI2 HYI RNFT1 PRSS35 KLF7 RBM6 ZSCAN16 GPR52 WNT3 MST1 FIGN TMEM258 INPP4B HSPA12A SNX1 ZKSCAN8 GNAZ NBN MARK3 TMEM106B CDK2AP1 TMEM216 CD40 SMCR8 RAB27B AP1G1 NKAPL PRSS51 TREX1 DALRD3 SMIM19 USP38 WDR6 AREL1 OLFML2A ARL17A ZNF503 ARL17B NMUR2 HPCA ATP6V0B FOLH1 B3GAT1 ZKSCAN3 ZSCAN26 MAPRE3 SLC12A5 COA8 SLC4A9 CCDC32 SDHAF2
Column: media-2.xlsx-ST19-Supplementary_Table_19_Significant_results_from_TWAS_of_the_second-order_externalizing_and_internalizing_spectrum_using_PsychENCODE_samples; media-2.xlsx-ST19-Unnamed_1

Genes (25): ITGA4 CDH13 SCN11A CYP17A1 TLR4 GRIA4 CASP7 TAC1 HFE BDNF PDE2A CD47 IL23A GRIK1 RIPK2 HTR3B NQO1 KHK NPM1 HAMP SCN2A SCN3A IGF1 HTR1F NRXN1
Column: media-2.xlsx-ST26-Supplementary_Table_26_Drug_repurposing_results_for_the_externalizing_spectrum

Genes (12): P4HTM ACVR2A FEN1 HSD3B7 NCAM1 PHKG2 GPX1 ANKK1 MARK3 CRHR1 CTSB CD40
Column: media-2.xlsx-ST27-Supplementary_Table_27_Drug_repurposing_results_for_the_internalizing_spectrum

Genes (25): FOLH1 KCNB1 P4HTM LAMA2 NRXN1 TG RIPK2 GALNT2 TAOK3 ANKK1 HFE HTR3B SLC12A5 GPX1 HP NCAM1 MARK3 SERPINC1 MST1 PTK2 MST1R AKT3 CD40 KHK FEN1
Column: media-2.xlsx-ST28-Supplementary_Table_28_Drug_repurposing_results_for_the_second-order_externalizing_and_internalizing_spectrum

Paper: PMC11030494
